Source: Rummagene, which extracts columns of genes from supplementary tables. Genes are given as human symbols even where the study used another organism, and not in the table's order.

Genes (12): ACTA2, CDH1, CDH2, FN1, KRT18, KRT5, KRT72, KRT8, SNAI1, VIM, ZEB1, ZEB2
Column: 1756-0500-5-343.nxml--Gene_Name

Paper: PMC3522033
